Paper: PMC4324439 (part 2 of 5)
Source: Rummagene, which extracts columns of genes from supplementary tables. Genes are given as human symbols even where the study used another organism, and not in the table's order.

Column: pr501005v_si_002.xlsx-293T_HA-HERC2_F1_Exp3-HERC2_Fragment_1_Experiment_3
Caption: pr501005v_si_002.xlsx
Genes (697): RRM1, SEC61B, EMD, PLOD3, PCBP3, UHMK1, DDX3X, SCAMP3, IRS4, YBX1, PPP4C, TRIM28, CNNM3, HNRNPH1, RAB21, PI4KA, RPL10A, ABCB7, SFPQ, SNRPD3, HSDL2, HNRNPA1, ZC3H3, UBB, HNRNPM, TBL2, RANGAP1, CDC45, NUP155, NUP93, RPS7, CDKAL1, PLOD1, RPS3A, TMEM33, NCOA1, PSMB5, ECH1, AIFM1, SLC25A6, PSMC5, VCP, LANCL1, SLC27A2, AGO2, RAN, RPS2, SMC1A, HADHA, RPL18, MCM3, GLB1L2, HERC2, SNRNP200, RPLP1, PTPN9, HAT1, TJP1, HIGD1A, CCDC47, RPS16, VPS4B, FARSB, KPNB1, USP16, AP3M1, DNAJA1, DNAJC11, NOP2, IGF2BP1, RPS25, LMNB2, RPL23, RPL13, IRAK1, MRPL18, UBE3C, RPS15A, TIMM50, GRB2, PCNA, RPL13A, GUSB, TYSND1, DSTN, NUP210, PSMA3, SDHB, SLC25A21, HK1, SARS2, ACTL6A, TIMM17B, CDC25C, ZNG1B, ATP2B1, C17orf75, HSPA2, CDK8, PNO1, CAPZB, LGALS7B, HSPA5, HSPH1, DYNC1I2, DYNC1H1, KTN1, TAP2, PSMA6, PSMC6, SUCLA2, GCN1, FUS, FAHD2A, SLC25A1, COXFA4, SMC2, CCT3, DNAJB12, ARF3, NUP107, CAND1, RNMT, POLD3, AGO1, FAF2, GPRASP2, SLC25A5, RBFOX2, PSMD7, SYNRG, COG6, TCOF1, CDC42SE2, POLR2B, RPL7, SLC27A4, PCDHGA12, RNF31, DCAF10, MSH6, RPS13, FLG2, AKAP8, RARS1, MICOS13, PREB, PSMD11, MTHFD2, EIF3D, MAP9, RPL17, ELMO2, TFG, HSP90AA1, RPS26, VIM, GPX1, WDR5, DNAJB2, RPL7A, RPS6, SFXN4, RPL38, PFKP, DHX15, TCEAL4, DNAJC16, BAG2, ELP6, ZNF638, PELP1, SSR1, DNAJA2, KRT10, AIMP2, MON2, LARP1, MRPL37, IARS1, AHCY, SF3B3, CLN6, RPL19, RPL21, ANKRD13A, TSLIG3A, CACYBP, POLR2H, SDF2L1, MORF4L2, LARS1, ABCB6, RPS5, IMMT, GLUD1, NAP1L1, NONO, GPN1, COMMD2, HNRNPAB, CEP97, CACNB4, NEU1, ATP6V1H, ATP1A1, AKAP13, BAG4, RPS28, SLC25A10, CDK4, NUBPL, UNC45A, CHCHD3, DDX21, ATP5PF, DNAJC19, PARP1, MMS19, RPL10, POLRMT, PEX19, PSMD12, TRMU, AKAP8L, GFM2, HSPA1B, PPM1B, ESYT2, SKP1, NEURL4, EIF3E, GNAS, SLC16A1, HSPD1, TUBAL3, KRT19, ATP5F1A, ISCA1, SFXN3, EPHA7, EEF2, NUP205, RPL5, NDUFA5, AUP1, KRT6A, YTHDC2, CCP110, RPL3, C1QBP, PIK3C2A, SMC4, PGAM5, PPIA, HLA-E, GEMIN4, RPL27, SLC25A18, RPS3, HK2, NDUFB11, SLC1A5, TNRC6A, GRB10, CANX, HSPB1, TIMM44, RBBP7, TUBB2A, SLC25A13, PPP2R2A, COMMD8, ELAVL1, PAICS, RPL27A, TIMM21, HUWE1, TARS1, HSPA6, PSMD2, RPS9, H1-10, KIAA1217, DPM1, SDF4, P4HA1, TTN, TMX3, CAD, RPL23A, C4orf46, H1-4, CCT5, RAF1, CLTC, STAU1, HNRNPUL1, RPL9, GBF1, IGF2R, LAS1L, CCT4, HLA-C, CALU, RPL29, PSMB6, DDX20, EIF3B, CLU, CSDE1, RUVBL2, LACTB, KHSRP, TUBA4B, NDUFS1, UBAP2L, SNRPE, MSI1, PSMD3, VDAC2, DMXL1, RPL12, PPP1R15A, MRPS21, RPL8, SFXN2, COMMD4, CALM3, ACTR1A, SEC61A1, HEATR1, DARS1, PRKDC, ARHGEF5, TUBB4B, DDX6, TMPO, WDR91, RPSA, TCP11L1, DAZAP1, CTNND1, MAGED2, XPOT, DSP, QPCTL, HSPA4, MRPL22, PSMA4, FDFT1, RPL18A, CNIH4, EIF3C, SDHA, IPO5, WDR81, EME1, S100A9, CCT8, ZBTB5, HSD17B10, HACD3, MTHFD1, HNRNPF, DDX39A, RPL6, CUL3, TUBB, BRWD3, PNPT1, ACTB, NPM1, FBL, ILF2, SLC25A12, P4HA2, SLC25A11, TBK1, CKAP4, PRDX4, DHRS7B, TNRC6B, RBM8A, UQCRC2, CNOT1, ALDH16A1, ATP2A2, HLA-B, HADHB, GIGYF2, SLC25A3, RNGTT, RPL22, RAB18, CDKN2A, ARHGEF28, PSMD4, GTF3C2, MOGS, LRPPRC, SF3B2, LMNB1, RPL35, DHX9, GART, ALDH3A2, TRIM21, RBM39, HDAC2, YTHDF2, RPL36, ITM2C, PPP6R1, RCN2, PSMA1, ETFA, STK26, UQCRQ, ILF3, RRM2, RPS21, HSP90AB1, IARS2, COMMD3, COX5A, CORO1C, PSMC1, ECI2, HNRNPK, P4HB, CIAO2B, TUBA1B, PSMD1, RPS20, DDX17, TOMM22, NUP133, TCP1, FARSA, RAB11A, HNRNPH3, MAP7D1, H4C14, EEF1G, KARS1, CCT6A, SHPRH, TECR, PRPF8, SEC22B, TRIP6, SRPRB, FLNA, PRDX1, HS2ST1, DIPK1B, HSPA4L, MAP1B, RHBDD2, PIGM, SSR4, ACLY, MELK, APOB, KRT16, GTF3C5, INTS2, CRKL, GRWD1, WWOX, S100A8, XPO5, DNAJA3, RTCB, HNRNPD, HNRNPA3, HERC1, KIRREL1, SF3B1, DSC3, KIF20A, AURKB, DNAJC7, MAN1B1, VDAC3, NME1, CSE1L, UBE2O, DYNC1LI1, PSMB2, YWHAZ, ATP5MF, HLA-A, NUCLEOLIN, YME1L1, AP2B1, LGALS3BP, KRT8, PRSS1, MCM7, SLC18B1, LTN1, ATAD3A, MGST1, WNK1, PSMA2, NUP85, MAD2L1, ABCD3, TMEM165, FANCI, GNAI3, GNAI2, ATP5MK, KPNA2, KRT1, KIF5B, EEF1A1, STUB1, RPS10, NCAPD3, NUDC, ATP5F1B, STRAP, ZNF655, CDIPT, GAPDH, SFXN1, RANBP2, NCLN, CBX3, PABPC4, RPS23, RPS24, MUS81, EIF3I, MCM5, COPA, GRIPAP1, RGPD3, YAE1, EEF1B2, TRMT10C, NAP1L4, POLR1C, RPL32, XPO1, PABPC1, COPB1, RPS18, IPO8, TRAFD1, QSOX2, CCDC22, RPS27L, HAX1, ATXN10, SLC25A4, TRIP13, VRK2, RPS8, PGRMC1, TIMM23, CPT1A, SMARCD1, RPL4, SLC3A2, PSMD6, NUP188, DDB1, RUVBL1, PTGR3, TYMS, UBR5, PCMT1, DNAJC10, SV2A, RPL37A, LAMC1, EFTUD2, FAU, TUBA1C, COMMD1, PRKAR1A, SNRPB, LDHB, SUGT1, FAR1, STX17, DDOST, PSMA7, RPLP2, PSMB1, DLD, UMPS, RPL15, PPP2CB, SSBP1, QPCT, BSG, FBXO9, PSMD13, TUBB1, KIF11, PHGDH, YBX3, PSMC3, SIMC1, LANCL2, ALDH18A1, PSMC2, PPP2R1A, RFC2, RPS14, GTF3C4, SEC13, DNAJB6, ELP1, PAF1, SLC1A3, RPL24, KRT18, ALYREF, CNN3, SAMHD1, PFDN2, DNAJB11, TXN, TNRC6C, TTC27, PSMB4, TUT4, ARL1, ZNF430, GGT7, PSMB3, HSD17B12, SULT1A4, U2SURP, RAB14, HNRNPA2B1, ESPL1, PCIF1, RPL14, PIP4P1, CNP, TPP1, PSMC4, RARS2, PLRG1, PCYOX1, PTPMT1, FKBP8, RAB7A, RRBP1, GTF3C1, EPRS1, HSPA9, HSPA8, HOOK3, MCCC2, HDLBP, ARMC6, MYBBP1A, RAB2A, PHB2, SLC2A1, HNRNPU, CCDC186, GAK, ACSL3, CDC42EP1, MOV10, NDUFS7, WDR77, HNRNPR, PSMA5, SEC16A, NCOA4, RPL31, LRRC41, CISD1, VDAC1, RNPS1, DERL2, RPLP0, SNRPF, CEP170, CALCA, RCN1, RBM14, SMG5, TUBB6, FASN, RPS4X, GRB7

Column: pr501005v_si_002.xlsx-293T_HA-HERC2_F1_Exp4-HERC2_Fragment_1_Experiment_4
Caption: pr501005v_si_002.xlsx
Genes (667): SIX1, ECI2, STAU1, DAZAP1, IPO7, SNAP47, VRK2, CRKL, TMEM33, EIF3I, MRPS26, FBXL12, CCDC22, FTSJ1, ECH1, RPL10, HNRNPR, TTC27, PNPT1, KCTD12, KDM1A, CLU, PRKAR1A, AFG3L2, TIMM23, C1QBP, PGRMC1, HSD17B12, SGCB, RPL15, IDH3B, SLC25A21, PPP6C, NUBP2, NEU1, HSPA6, KRT2, HPS6, MDN1, COPG2, FAR1, CEP97, TRAP1, CDC42SE2, HSPA1B, QPCT, ARF4, GFPT1, DNAJA1, SLC25A1, PANK4, H2AC4, ALDH3A2, KIF7, RPL28, SLC25A13, RANBP2, ACLY, HNRNPA2B1, PCSK6, MON2, DHRS7B, HLA-A, DOCK7, EIF3E, PSMB6, TIMM21, PSMA6, PSMA7, SLC25A12, RAN, RBM39, TAF15, HLA-E, NDUFS7, SARS2, AUP1, PSMB4, TUBB6, EIF3G, DDB1, SLC27A2, HNRNPUL1, SEC22B, HSP90AA1, PNO1, ATP2A2, UQCC5, MAGED2, RPS6, PTDSS1, UBE3C, RPS9, IPO5, RPL24, CHCHD3, YWHAZ, MYO6, PLOD3, UBR5, UBB, CNOT1, ZNG1A, RPL5, COPA, TELO2, HNRNPA1, HACD3, SACK1H, MT-CO2, CAPZB, TYMS, GNAI3, DYNLL1, CANX, EEF1B2, BSG, PRPF19, DCAF8, PRDX3, AP1S1, DERL2, UCK2, SLC16A1, CCT5, NUP188, AGK, SFXN4, RPS21, TASOR, SF3B3, HIGD1A, VDAC2, POLR2H, UBAC2, GART, RPL23A, RBMXL2, NME7, PSMD8, MLF2, PREB, PSMA4, NUBPL, PPP1R15A, KIAA1217, RPL4, GLUD1, PSMC5, HNRNPM, CDK4, ARHGEF5, PSMD1, ATP5MF, MT-ND5, H1-4, RCN2, RPS17, PSMA5, UPF1, ATP6V1A, ARMCX5, LMNB1, APP, MSH6, DHCR24, ABCB7, NUP85, NME3, COMMD8, RPL21, MAN1B1, HNRNPF, DPM1, PFKP, EIF3L, MPDU1, SV2A, KPNB1, RPS14, CNNM2, CARM1, TRPM6, SNX9, LRMDA, TUBB4B, CNNM3, PSMC2, RBM14, LGALS3BP, PARP3, EVI5L, FRAS1, HSPA8, ERAL1, KRT75, SEC16A, ATP5PB, RCE1, DHX15, AURKB, RPLP0, RPS15A, TXN, ATP2C1, PSMD6, IGF2R, TRABD, KRT18, GCN1, AGPS, NEB, SLC3A2, SKP1, EEF1A1, RPL23, HAX1, EIF3D, TBK1, HP1BP3, PPP1CC, SBSN, EEF2, QSOX2, HLA-C, USP9X, ISCA2, UBE2J1, CSTA, PKM, RCN1, ACTB, GRB2, CCT8, ATP5F1B, GEMIN4, ESYT2, MOV10, MYBBP1A, PSMA1, DDX24, NCOA1, CCDC186, SLC25A11, MYH9, CPT1A, KDELR2, DDX20, ALDH18A1, UNC45A, TYSND1, SLC25A3, RPL13, MCM5, UGGT1, NPM1, FANCI, IMMT, CSRP2, EI24, COMMD3, IPO8, YBX1, RPS4X, RPL22, HNRNPAB, HSPD1, COPS4, RPL10A, MICOS13, ARAP3, SLC25A22, XPOT, GTF3C1, ATP2B1, NFX1, SNRNP70, SSR1, TUBB2A, CHTF18, TRAFD1, FUS, KIF20A, RPL6, TARS1, IKBIP, EIF3A, RARS2, CCDC47, NFXL1, RPS18, YWHAB, TARBP1, SUCLA2, SSR3, CCT4, LYZ, COMMD2, POLR1B, SNRPB, DCTPP1, PARP1, PRMT5, GARIN4, ELOC, TMX3, HLA-B, RPL30, LRPPRC, HERC5, CAND1, CCDC88C, GK, PSMB5, RPN2, SDHA, RPS7, IRAK1, TIMM50, EIF3C, ARL1, ILF2, IARS1, PSMB2, HNRNPA3, KRT9, NEURL4, YPEL5, KRT8, RPS10, TUBB, ACSL3, PSMA2, PHB2, HSPA5, KDELR1, RPS2, AAAS, LARP1B, IFT56, EMC1, LDHB, AKAP8L, PCYOX1, GRIPAP1, MAP7D1, RPS25, RPS23, DNAJA3, SPINT2, PSMD4, HSPB1, CDKN2A, CALCA, DHCR7, COPB1, TNRC6B, WASHC2A, RPL14, GEMIN5, COMMD1, PNKD, HOOK3, SDF4, DNAJB11, RICTOR, PRKDC, PDXK, RPS27, HACL2, MCM3, NCDN, HADHA, HNRNPU, PCNA, ARNT, CLN6, USP11, TARS2, MYL6B, KIRREL1, WDR91, UBXN8, NUP133, PRPF8, BAG4, SLC39A3, PAF1, FARSA, HNRNPK, FDFT1, SPAG5, AP2B1, HEATR6, FLNA, DNAJB2, ARL6IP6, RPL7A, CSTB, SLC35G2, PSMD7, HSPA2, EIF4A1, NEFL, RPS13, NCOA4, TNRC6A, DIPK1B, NUCLEOLIN, SAMD11, TCP1, WWOX, RPSA, CLTC, EEF1D, RADX, MGST3, PSMC4, PHGDH, TNRC6C, KIF5B, ATAD3A, NUDC, CYC1, QDPR, SLC25A10, CCT3, PSMB1, DYNC1H1, NDUFA5, RPL31, HAT1, RRM2, OSGEP, GRB7, SLC2A1, RUVBL2, RPS24, MTHFD1, TRIR, RPS8, ACTA2, RPL7, RPL8, DNAJB6, MUS81, STRAP, SSR4, DYNLT1, TUBA1C, SPNS1, CKAP4, HLA-DQB1, GPX1, PSMD14, DNAJC10, CEP104, PSMC6, SLC25A19, EIF3B, FANCD2, AIFM1, LARS1, KRT10, SMC1A, PSMC3, SSBP1, PABPC1, ZBTB5, ESRP2, TMEM165, SRPRB, GLB1L2, PIK3R1, HSPH1, ATP5F1C, NDUFA11, EPRS1, CISD1, AHCY, VIM, PSMA3, RPLP2, ABCD3, PSMD11, DARS1, SLC1A5, RPL13A, NUP155, UBA1, IRS4, RPL18, DDX39A, EME1, NDUFS1, GPX8, TUBAL3, TRIP13, FKBP8, NCAPD3, RHBDD2, SFXN1, RANGAP1, SHTN1, NAP1L1, HERC2, TRIM21, AHSA1, RPL9, PSMD2, RBBP4, HSP90AB1, PSMD13, IGF2BP1, LRRC1, KRT1, CCP110, PPP2CB, YWHAQ, LTN1, KRT19, SKA1, RPS3A, RNASEL, ISG20L2, CNP, MTHFD2, PCMT1, NDUFS3, DHX9, ARV1, TTN, SEC61A1, HERC1, PCBP2, SNRPF, TUBA1A, NUP93, SLC38A10, RRBP1, SMN2, HK1, RPL3, ETFA, HNRNPC, TSLIG3B, UBE2O, PSMD12, SLC25A6, TOMM22, CDIPT, WDR81, RPL17, DNAJB12, SMC3, CCT7, KRT72, TECR, GTF3C3, GTF3C4, CDK1, SLC25A5, PEX19, RPN1, ATP1A1, RAB3GAP1, ISYNA1, GIGYF2, DYNC1LI1, TM9SF1, HSPA1L, DDX3X, RPL38, PSMB7, PGAM5, RPS3, KPNA2, UBAP2L, ANXA2, SCAMP3, SCARB1, CCNDBP1, MAGED1, YME1L1, CDC42EP1, PEX1, LMNB2, DDX17, UQCRC2, MAP1B, ELP1, PEG10, SFXN3, ALDOA, PRDX1, FASTKD5, DNAJA2, DDX6, CDKAL1, PI4KA, ATP5F1A, EEF1G, WDFY3, TMPO, SLC1A3, HSPA9, DLD, WDR26, HNRNPH2, ILF3, THTPA, NUP107, RARS1, KRT5, RNGTT, HRNR, TOMM20, EMD, H1-10, XPO1, RPL19, ITPKC, MCM7, ATP5PF, RAB2A, TRIM65, FASN, CORO1C, SMC2, KHSRP, PSMB3, TPP1, LAS1L, PABPC4, ESPL1, CACYBP, PRELID2, CAD, P4HB, ACTN3, ASPH, DNAJC16, SLC25A4, CHCHD4, RPL12, HSDL2, YWHAE, COMMD4, DLST, BAG2, EPHA7, PRDX4, GNL3, HNRNPH3, KTN1, HOOK1, QPCTL, PSMD3, HNRNPH1, TFG, YTHDF2, NME1, LMAN2, UBE2I, DSP, SEC13, PSMC1

Column: pr501005v_si_002.xlsx-293T_HA-HERC2_F2_Exp1-HERC2_Fragment_2_Experiment_1
Caption: pr501005v_si_002.xlsx
Genes (335): KIAA1217, PSMD6, RPS9, NUP210, AP2B1, RPL10, SEC23A, PLOD1, IMMT, LRP1, XPOT, DSP, AGO2, RPL27A, COXFA4, KIF20A, RPS17, PHB2, FUS, HAT1, PSMA7, SMARCA4, ATP1A1, HERC5, LRFN1, TRAP1, FKBP8, DNAJB2, TTN, KRT9, PSMD1, CLTC, PSMC1, SEC23B, IGF2BP1, PCBP3, BAG2, AKAP8, HERC2, PSMD3, CDIPT, CANX, SLC25A13, PRDX1, PSMB5, CORO1C, YBX1, NAP1L1, HNRNPM, DNAJA1, PSMD13, RBBP7, DAZAP1, SPTLC1, MYL12B, TAF15, C1QBP, GPRC5A, SBSN, RANBP2, PNPLA6, TRABD, SMARCD2, RPLP2, RTCB, TNRC6B, RHOT1, ATP5MF, CPSF1, RPL22, KPNA2, DHX9, DDB1, HSPA5, DNAJB11, RPL38, PSMA3, FAF2, TMCO1, KRT2, TIA1, EPRS1, UBB, PSMC5, RPL27, RPS2, HSPA6, RPL24, DDX21, RPL13, SLC25A12, VDAC3, IQGAP1, RPS16, HSPA8, HUWE1, TUBB6, RPL10A, MATR3, TIAL1, IARS1, SNRPD3, TMPO, SNRPC, PSMA2, CSE1L, CAD, IRS4, TMEM33, RPL15, PSMD11, SLC25A6, UCHL5, RUVBL1, RPL14, SEC31A, SEC24C, PSMB7, RPL21, HACD3, RPS4X, UGGT1, PSMD14, DDX6, ALDH16A1, RPL18, RRBP1, PSMA5, HNRNPA2B1, FAR1, ACTL6A, PSMA4, DDX3X, HLA-A, PSMC4, LARS1, RPS6, TOLLIP, PRKDC, BSG, PSMB2, RPS20, COQ8A, GNAI3, PTRH2, HNRNPK, RPS15A, GNB1, RPS24, SLC25A3, SDHA, RPL4, ALDH3A2, HNRNPD, CARM1, MYO1B, RBM14, ARID1A, CCDC180, SNRPD1, RPL36, RPL23A, KRT14, ATP5PO, H1-10, RPS10, HNRNPF, HSPA9, ATP2A2, PSMA1, HSPD1, STOM, EMD, ATAD3B, NPM1, TUBA1B, RPL7, TMEM165, DNAJC10, NUCLEOLIN, RARS1, TRIM28, TNRC6C, HNRNPA1, HNRNPA3, SLC27A2, HNRNPH1, RTRAF, LGALS3BP, USP9X, ANKRD13A, QPCT, SLC25A5, ACTB, ATP5F1B, KRT8, NUP88, RPS14, RPS8, MYO6, DSG1, CPVL, DHCR24, RPL11, YAE1, LBR, RPL35, TUBB, DNAJA3, RPL23, EWSR1, SENP3, SPTAN1, SMARCB1, AIFM1, HNRNPH3, VDAC2, RPL19, MLEC, DNAJB12, YME1L1, DDX5, SUPT7L, TFG, RPN2, SLC25A1, ESYT2, PSMD8, G3BP1, AHCY, SNRNP70, HNRNPAB, MAVS, TUBB2A, PSMD12, PSMC6, RPLP0, SEC24B, HNRNPH2, PSMB6, UBAC2, UFD1, KRT16, CLU, RPS3, BAG4, TIMM23, RCN2, CAPRIN1, RPL8, HSPA4, SMARCC2, MEA1, CKAP4, LAMB1, PSMC3, DCD, HRNR, FLNA, ELP1, FASN, TUBA4B, FXR1, PSMB3, RPS13, RPS3A, HSPA1L, H1-4, SLC16A1, HSP90AB1, HSPA1B, AUP1, RBM34, PSMB4, DDX17, TUBB4B, PRSS3, ATP5F1C, CALM3, RPS23, RPL7A, AGO1, SRPRB, PSMD4, NUP133, LMNB1, RPS25, RPL13A, SMARCE1, HSP90AA1, TIMM50, KRT10, PSMC2, HNRNPUL1, RPL3, KHSRP, DCAF7, RPS26, RPS27, HM13, KRT72, RPL12, MYH9, PGRMC1, THRAP3, KRT6A, PSMD7, DPF2, KRT1, RPS18, SLC25A11, PSMB1, SF3B3, RPL5, HLA-B, PSMD2, AGL, PABPC1, TBL2, NOL9, HNRNPU, ATP5F1A, PSMA6, TRA2B, RPSA, SPTLC2, ARL6IP6, VCP, RPL29, H2AC4, SORT1, EEF1A1, KRT5, XPO5, NOP2

Column: pr501005v_si_002.xlsx-293T_HA-HERC2_F2_Exp2-HERC2_Fragment_2_Experiment_2
Caption: pr501005v_si_002.xlsx
Genes (201): PSMB3, TUBB, RPS24, KRT14, PCBP3, KRT1, SYNCRIP, BCLAF1, QPCT, PTGES3, SLC25A5, AHNAK, PSMD4, RPL36, PABPC1, NPM1, RPL6, CTSA, CST4, SUGT1, ATP1A1, RPLP0, RPS13, RPL8, DSG1, PSMA1, PELP1, HNRNPAB, HNRNPA1, HSPA9, BLMH, PSMB1, RPL24, RPL17, ZG16B, ATP5F1B, LARS1, DDX21, BAG4, RPS14, PIP, ANXA2, EEF1B2, HNRNPA2B1, HNRNPK, FXR1, KRT2, NOL9, DHX9, SEC16A, ENO1, QDPR, TRAP1, IARS1, SNRPB, RTRAF, FLG2, KRT6A, HNRNPUL1, RPL4, RPS8, ALB, LYZ, HNRNPH1, ECM1, RPL12, PSMC3, PSMD1, HSPA1B, ELAVL1, SBSN, UBB, RPL14, ATP2A1, SLC25A6, HRNR, JUP, RPL19, HNRNPH3, TUBB4B, TNRC6C, C1QBP, CAD, MYH9, DDX3X, SERPINB12, KARS1, KRT77, SLC25A3, CDSN, RPL15, DSC1, RPS4X, BOLA2B, DNAJC10, AIMP2, TXN, KRT78, YBX1, PSMD14, RPL23, CSTA, RBM8A, PSMA7, PSMC2, PSMA3, AZGP1, RPL7A, ASAH1, KRT16, TAF15, PSMB4, KRT80, PSMC5, AP2B1, CAT, LGALS3BP, HNRNPM, RPS2, RPS16, DSP, YBX3, HNRNPA3, HSP90AB1, RCN2, PKM, KRT9, GAPDH, DDX5, CASP14, LANCL1, HNRNPR, GGCT, TGM3, RPL18, CLTC, TGM1, BAG2, PSMA2, TUBA1B, DCD, TRIM21, HNRNPC, VCP, NUCLEOLIN, TRA2B, RPL21, KRT23, PSMB7, IGF2BP1, RPS17, HSPA5, RPSA, CKAP4, NCCRP1, KRT10, HNRNPU, HSP90AA1, TTN, HACD3, RPL9, PSMB5, PSMA6, RPL32, HSPD1, MMP2, RPL10A, HUWE1, GSDMA, YAE1, RPL3, RPL7, PWP1, ARG1, KIAA1217, PSMB6, RPS3A, HSPA8, RPL23A, TFG, TNRC6B, RPS15A, PSMD2, HERC2, PDXK, HSPA1L, KRT5, RPL11, DDX20, CTSD, RPL10, PSMA5, RPLP2, HNRNPF, ILF3, PRRC2C, RARS1, DSC3, H1-4, RPS6, ACTB

Column: pr501005v_si_002.xlsx-293T_HA-HERC2_F2_Exp3-HERC2_Fragment_2_Experiment_3
Caption: pr501005v_si_002.xlsx
Genes (205): EEF1A1, RPS8, KIAA1217, AP2B1, RPS4X, TEX10, CAD, PSMD11, RBM8A, ALB, IGF2BP3, YBX3, RCN2, ALYREF, SLC25A6, RPS14, PSMA7, HNRNPK, PSMC2, PSMC6, TNRC6B, KARS1, SRPK1, NPLOC4, RPL14, PSMA5, DDB1, PSMA6, HNRNPL, PSMC3, RRBP1, RPL7A, CLTC, DARS1, H1-4, RPS13, DSP, KRT17, RPL24, HNRNPA2B1, PSMB2, KRT1, QPCT, KRT9, RPL17, ATP5F1A, MMP2, TTN, PRSS3, PSMA2, KRT72, RPLP1, PSMB3, DDX5, FASN, HNRNPD, LGALS3BP, RPL23A, RPL18, QDPR, RPS3A, AGL, HSP90AA1, TRA2B, RPLP0, EPRS1, FXR1, HNRNPA1, PIP, HNRNPA3, KPNA2, PRRC2C, PABPC4, TUBB4B, KRT16, LANCL1, UPF1, SLC25A5, HRNR, RPLP2, RPL3, SEC16A, RPL11, PSMC1, RPL15, HSBP1, EWSR1, PSMB4, RPL30, HNRNPH1, HSPA5, PSMA1, RPL5, TRIM28, RPS6, PSMD2, TUBA1B, ILF3, RPL8, RPS15A, FIP1L1, PSMB1, RPL9, PABPN1, SNRNP200, PSMC4, HSP90AB1, SEC13, RPL27, ATP1A1, RPS20, KRT5, PSMD6, TRIM21, PCBD1, RPL37A, SQSTM1, HNRNPU, PSMD7, ILF2, DHX9, DDX39A, JUP, PSMA3, YBX1, PSMD12, HNRNPH3, AHCY, RARS1, IGF2BP1, DDX3X, HSPA1B, RPS17, PSMD4, CANX, EEF1G, RPS26, UBB, LTF, RPL7, SKP1, TNRC6C, KRT2, KRT10, BAG2, RPS7, TUBB, BAG4, RPL12, DNAJC10, PSMD1, RPS3, NUCLEOLIN, KRT8, TNRC6A, PSMB6, NPM1, PSMB5, GAPDH, RPS24, HNRNPC, RPL6, ACTL6A, C1QBP, RPS23, RPS2, POLRMT, CSTA, RPL10, HNRNPF, HUWE1, HNRNPUL1, TRAP1, HERC2, PELP1, ELAVL1, RPL32, RPL23, RPL21, TAF15, KRT14, ACTB, RCBTB1, MYBBP1A, SNRNP70, TFG, AGO1, IARS1, ATP5F1B, HSPA8, PSMC5, RPS9, VCP, RPL19, HNRNPM, HSPA9, RPL31, LARS1, DDX20, MOV10, KRT6A, YWHAZ, DSG1, RPL4, CKAP4

Column: pr501005v_si_002.xlsx-293T_HA-HERC2_F3_Exp1-HERC2_Fragment_3_Experiment_1
Caption: pr501005v_si_002.xlsx
Genes (438): HSD17B10, KRT2, RPL38, GEMIN5, STRAP, ECH1, RPSA, MYO19, PUS1, HERC5, TMPO, KRT9, KRT1, PSMA4, SPTBN1, KIAA1217, EEF1A1, COPB1, SORT1, PSMC3, MAVS, CANX, SUGT1, DPM1, CLTC, TIAL1, POLR2E, SNRNP200, TIA1, PRDX2, SNRNP70, DNAH1, HM13, DNAJB6, POLR2A, SLC27A3, DDX17, VDAC3, HSPA9, RPS2, RPL13, RCOR1, RPS6, LMNB2, CDC37, GRWD1, GNAI1, ETAA1, PSMD1, RPS27, PSMA7, EEF1G, HSP90AA1, KARS1, COPG1, SMARCC2, RPL7, SERBP1, DDX39A, SNAP23, TMCO1, SPTAN1, TXN, AHCTF1, RPL18, SEC23A, TUBB6, PSMD3, CTNNA2, PSEN2, HSPA4L, RNMT, URI1, PRDX3, TUFM, TRAP1, DNAJB12, RARS1, HSPA1L, HNRNPA0, AHNAK2, ACTB, NISCH, PRKAR1A, HSPD1, MAGED2, YTHDF2, SSBP1, DSC3, SCAMP3, ARCN1, ORC4, ACTL6A, KEAP1, TUBB, BIRC6, EEF2, MEA1, TTC27, ECD, MAGI1, RPS14, CSDE1, RBBP7, CAD, DERA, TFG, DCD, ATP1A1, DSP, SSR1, HUWE1, SDHB, KRT75, HLA-C, QSOX2, EPRS1, SLC25A5, DDX6, VDAC2, RPS9, CCT5, SNRPD1, PSMB5, SRPRA, PSMD6, TUBB4B, ITPR2, P4HB, AIMP1, CAPRIN1, SLC1A5, YME1L1, HSPA5, RBM14, FLNA, MAP1B, DHRS7B, PSMC4, UBR4, RTRAF, DDX21, PSMC6, AGO2, CNP, GLMN, RUVBL1, HNRNPA1, RPL5, PCM1, PRKDC, RPS23, AHCY, SPTLC1, PLOD1, TIMM50, EWSR1, KRT5, NCOA4, PCBP3, HERC2, ATXN2L, HLA-E, HSPA2, TNFAIP1, SRPRB, PGRMC1, HSPA1B, DAZAP1, HNRNPUL1, HNRNPH3, NUP133, GNAI3, SEC22B, RPL10, UNC45A, PSMD13, TUBA4B, XPO5, PPP6R3, RPL3, MSH2, SNX9, UBR5, PRAF2, RPS3, RPL27, PSMD4, SMARCD3, PTPN1, SEC23IP, BICD2, DDX1, SEC16A, SLC25A1, IMMT, UCHL5, PPP2R1A, CUL3, GALK1, DLST, MATR3, FNDC3A, SSR4, SLC16A1, SSB, QPCTL, QPCT, RPS8, EEF1B2, LGALS3BP, RPS16, DNAJC10, RPN2, RPS27L, PSMD14, YBX1, HNRNPA2B1, RPL21, BDP1, RAB18, TUBA1C, FTL, HAT1, BAG4, USP34, RAB14, DDOST, RINT1, VMA12, TNRC6C, PSMD11, KIF21A, HACD3, ALDH16A1, RPN1, TMEM165, NACA, RPLP1, EEF1D, OBSL1, RANBP9, PSMA3, COPA, XRN2, CEP43, PRSS3, DNAJA2, PSMB7, PRDX1, RPL12, SLC3A2, PSMB6, PSMB1, NAIF1, ATP5F1A, HSDL2, DDB1, HNRNPK, HNRNPDL, COPG2, PKM, NEFL, NUP210, H2AC4, SLC25A3, CTNNB1, ATAD3A, ACSL4, RPL4, PPM1G, PSMC1, HSPA8, MLEC, RPLP2, PCNA, POLR3A, SMARCA2, KRT72, DNAJB11, SEC23B, PSMD2, RPS15A, FKBP8, MYH9, PSMC5, EMD, HSP90AB1, GART, PRPF8, DARS1, PTDSS2, SMARCA4, RPL17, FTH1, SLC25A13, PPM1B, RPS24, RPL15, RPL7A, PSMA6, TUBA1B, NAP1L1, HNRNPD, JUP, H1-4, POLR1C, RPL23A, AIFM1, ZFR, PSMD12, TARDBP, LACTB, SEC24C, RPA3, TIMM23, ATP5F1B, KRT16, TAF15, FAR1, AIMP2, RPL24, HNRNPU, NFKB1, SLC25A11, ACBD3, KHSRP, LARS1, RAB34, DHX9, AHSA1, KPNA2, TTC13, EPPK1, DNAJA1, PSMD8, PHB1, CHCHD3, LBR, USP9X, HNRNPH1, RPL23, PSMC2, RCN2, PSMB2, SLC1A3, KRT10, ITPR3, TMED10, PSMD7, SEC24A, RAP2C, CCDC47, WDR82, LMNA, RPS20, LAS1L, PCMT1, TRIM28, ERLIN1, PABPC1, WDR6, HSPA4, H4C14, LAMC1, YAE1, ATP4A, BSG, SMN2, CACYBP, USP16, TNRC6B, RANBP2, COPE, IARS1, RPS26, UBB, ALDH3A2, RPS3A, SF3B3, C1QBP, HSPH1, PLAA, RPL8, PSMB3, FASN, TMX3, RPL27A, PGAM1, PSMA5, UGGT1, DTNA, HNRNPM, GNB1, TSLIG3A, SSR3, RTCB, DDX3X, GNA13, RUVBL2, RPA1, SMARCE1, KRT8, HSPA6, RPL11, FUS, COIL, PDHB, AGL, PABPC4, COPB2, MYO1B, EPCAM, DNAJC7, RPS18, HNRNPC, CACNA1G, NEK11, RPS4X, PSMA2, SDHA, SLC25A6, PSMA1, HNRNPA3, CEP97, ATP2A2, PHKB, KRT14, HNRNPAB, RPL19, LMNB1, RAN, CKAP4, IRS4, RPLP0, PSMB4, TUBB2B, NUCLEOLIN

Column: pr501005v_si_002.xlsx-293T_HA-HERC2_F3_Exp2-HERC2_Fragment_3_Experiment_2
Caption: pr501005v_si_002.xlsx
Genes (238): STRAP, PABPN1, RPL21, COPG2, KIAA1217, RPL23A, HNRNPH3, RPL4, PSMA5, PRKDC, RPL29, HERC2, VCP, PSMD6, KRT16, RPL3, RPS13, YBX3, RPL5, CACYBP, TUBA1C, DSP, COPB2, DDX39A, AIMP1, RPS23, KRT5, IARS1, ATP2A1, RPL23, TRA2B, HSP90AB1, PSMB3, PSMD4, HNRNPA3, PSMB2, TIMM50, ABHD10, HNRNPC, H2BC12, HNRNPAB, BAG4, PSMA7, RPS7, PSMA3, RPAP3, PSMD2, LGALS3BP, PSMC3, RPL9, SSBP1, SLC25A3, RPS3, RPL12, SF3B3, SYNCRIP, PSMD11, KRT14, H1-4, COPA, YAE1, RPLP1, PSMC5, DNAAF10, QPCT, RPL18, PPP2CB, FKBP5, HSPA4L, C1QBP, NPM1, RPS6, PSMB1, HNRNPH1, TRAP1, PSMD8, RPS24, PSMB5, RPL6, DHX9, HSPA9, RPL27, PSMC1, KRT6A, LARS1, RPL13, PSMD1, RRBP1, PRSS3, CAD, AIFM1, RUVBL2, RPL13A, RPS3A, HSPH1, COPG1, HNRNPUL1, SEMG2, KRT1, PRDX3, DDX3X, KIFBP, RPS15A, RPS8, PSMD12, JUP, PSMC6, RPL7A, UXT, DDB1, QDPR, NCOA4, GTF2I, DNAJC10, RPS2, TTN, CKAP4, RPL17, IRS4, TUBB, ECH1, DARS1, UBB, PSMC4, DDOST, PSMD3, HNRNPA2B1, RPA2, LMNB1, ARCN1, ALB, SLC25A4, RPL24, TIMM23, NUCLEOLIN, RUVBL1, NSUN2, TAF15, YBX1, PSMD14, EPRS1, KPNA2, HNRNPM, URI1, PCBD1, KRT10, HACD3, PSMB7, PCBP3, HSPA8, FUS, PIH1D1, RPL8, TRMT1L, CDC5L, ATP5F1A, COPB1, PFDN2, ILF3, IGF2BP1, RTCB, HSPA2, RPS16, PSMD13, MYBBP1A, HNRNPD, FASN, SEC16A, EMD, KRT2, HNRNPU, DNAJB11, RPA1, AHCY, RPL32, SUGT1, BOLA2B, COPZ1, SMARCC2, PSMB4, PSMA6, RPL10, RARS1, RPL14, PSMC2, EEF1A1, KRT9, RPLP2, RPL10A, HSPA5, PABPC1, CLTC, FKBP8, PIP, PRSS1, TNRC6B, RPS27, PSMA1, AP2B1, ATP5F1B, SKP1, FTH1, HNRNPF, KRT19, ILF2, LMNA, COPE, DDX17, RPL7, POLR2E, RPLP0, RPS17, KRT8, SEMG1, KRT6B, RCN2, HSP90AA1, RPL30, FTL, HSPA1B, HNRNPK, RPS4X, RPS15, MMP2, RPL31, KARS1, ATP1A1, HNRNPA1, SLC25A5, PSMD7, PABPC4, HSPA4, HSP90B1, PSMA2, RPSA, TFG, HSPA1L, HSPA6

Column: pr501005v_si_002.xlsx-293T_HA-HERC2_F3_Exp3-HERC2_Fragment_3_Experiment_3
Caption: pr501005v_si_002.xlsx
Genes (205): AIMP2, DSG1, HSPA4, RPSA, RUVBL2, RPS2, ASPH, COPE, RPLP1, DSP, EMD, RPA1, RPL12, PSMA1, HNRNPU, PSMB1, DNAJC10, NSUN2, ATP5F1B, CALM3, TRAP1, RPS13, TUBB, TFG, KRT2, ATP1A1, RPL37A, HSPA1L, PSMA2, ILF2, RPL19, RPL4, RPA2, PPP2CB, NPM1, PSMC5, PFDN2, KRT1, PABPC1, DNAJB11, SEC13, H2BC12, PSMD11, HNRNPA1, KRT8, PSMC1, SKP1, PSMA4, PSMB6, HNRNPD, RPL27, SLC25A4, KRT14, LARS1, RPAP3, IRS4, PSMB2, RPL13, QDPR, STAU1, EEF1B2, KRT9, ARCN1, BAG4, FKBP5, PSMC4, RPLP2, HSPA5, ECH1, TTN, RPS3A, SUGT1, KRT10, HNRNPA0, UXT, PSMD2, CANX, RPL6, RPA3, GTF2I, PSMD1, LGALS3BP, PSMB7, EPRS1, HNRNPA2B1, RPS8, RPL18, RPS6, CKAP4, RPL8, CAD, COPG1, RPL7A, YWHAZ, HSPH1, HNRNPUL1, SLC25A5, H1-4, HSPA4L, DNAAF10, TMEM165, LMNB1, RPL5, FTH1, COPB2, CDSN, LANCL1, TUBA1B, POLR2E, SLC25A3, IARS1, RCN2, C1QBP, PSMD14, PSMC2, RPL31, RPL24, YBX1, RPS23, HSPA1B, RPL14, QPCT, EIF4A1, SNRNP70, PRKDC, PLOD1, TNRC6B, RPL21, DARS1, HSPA9, PSMD12, HNRNPK, CACYBP, DNAJA1, RPL9, PSMB3, RUVBL1, PSMA5, ATP5F1A, DDB1, TUBA1C, PSMB5, SLC25A11, PSMD6, HSP90AA1, SDHA, TRIM28, TUBB4B, LTF, PSMD8, ILF3, TRIM21, PSMD4, PSMD7, RARS1, PSMC3, FTL, PRDX3, PSMD3, SEC16A, HNRNPH3, MEA1, RPS17, RPL3, FLG2, SSBP1, RPS4X, RPS24, GAPDH, COPA, DDX20, HERC2, COPG2, TSLIG3A, LMNA, IGF2BP1, HNRNPA3, PSMD13, PSMA7, COPB1, DHX9, CLTC, KRT5, NUCLEOLIN, HNRNPF, RPL23, RPS3, HNRNPM, RPLP0, HSP90AB1, SSB, HNRNPC, COPZ1, KARS1, YBX3, RPL15, URI1, HSPA8, PSMB4, PSMA6, FASN, RPL10, FUS, HACD3, DDX39A

Column: pr501005v_si_002.xlsx-293T_HA-HERC2_F4-HERC2_Fragment_4
Caption: pr501005v_si_002.xlsx
Genes (602): ISYNA1, AGK, RPN1, VRK2, IRS4, HFE, TIMM23, LMNB1, AKAP11, MRPL48, TECR, RPL13A, ACSL4, GTF3C1, EEF1G, CDK4, ELOC, RPS14, FHOD3, DNAJB12, SLC25A11, RPS21, RPL18, MTR, NCDN, PAF1, UCHL5, CHCHD4, HAT1, MRPL38, DNAJB11, HSPA8, MAP7D1, MON2, WDR11, ECD, DNAJC11, TFG, PSMD1, GTF3C3, KRT8, PHGDH, VDAC2, UNC45A, FANCI, NAP1L1, EFTUD2, THNSL1, PDIA6, PCNA, LDHB, ESPL1, RPL21, DCAF7, TSPYL1, PSMC2, RPL38, HSP90AB1, COQ5, MRPS35, SLC16A1, MRPS9, TRAP1, STUB1, RPL11, RPS9, RPL24, FAR1, ATP5PO, POLDIP2, NFKB1, HAX1, KDM6B, LAS1L, PRKACG, NFX1, SARS2, DDX3X, RPL23, CCT6A, COPA, SLC27A1, WDR6, CARM1, DPF2, KRT10, PSMA2, EPRS1, RPL6, CALR, MRPL49, NSUN2, ALMS1, GNA12, SDHB, MRPS27, ATP5PF, SLC30A9, TMCO4, MSH6, PSMB4, DNAJB6, GAA, MOV10, MAD2L1, RPL27A, MYO1B, CAND1, PRRC2C, FKBP5, RPL7A, PSMB2, NIPSNAP2, ERAL1, CLTC, CCT3, HERC2, CEP170, COPB2, TIAL1, SDHA, RACK1, PPP6R3, TTN, ELP1, EIF4A1, GTF3C2, SIRT4, TNRC6B, LBR, USP1, MAP1B, ENO1, RPS24, PSMA4, JKAMP, PEX6, FLG2, RBM39, NUDCD2, N4BP2, FLNA, SPAG9, VIM, USP9X, PNPLA6, SNRNP200, PKP2, KARS1, KIF5B, SYNE2, PCMT1, DDB1, CCT4, PFKM, TRIM28, ARFGEF2, EXT2, HDAC2, HNRNPU, PSMA3, TTC7B, SNRNP70, RUVBL1, APOOL, COX15, DNAJA1, AGO2, KRT14, ZFYVE9, DERA, PCM1, RPS10, CLGN, RPS20, GNAS, ABCD3, CKAP4, PPT1, RPL19, NTPCR, YTHDF2, USP20, RPS26, SLC25A6, PABPC1, CDC42EP1, HNRNPA3, CCDC47, NELFE, SLC27A4, PSMB5, RBBP7, AKAP8, GALC, TMEM165, PCK2, DNAJC10, HSPA6, COXFA4, NEK11, BSG, SNRPB, TNRC6C, EMD, RPS11, NUP107, MTHFD1, MCM7, EWSR1, PGAM5, DYNC1H1, PSMB7, SMG7, BCKDHA, SMAD9, RPL3, SKP1, CFL1, DNAJA3, IL17F, DNAJC7, TUFM, UGGT1, MTHFD1L, GTF3C4, AFG3L2, GCN1, BOLA2B, DROSHA, TUBB6, DSP, CCT8, KEAP1, AIFM1, SEC23A, BAG2, MRPS16, RPS5, SUGT1, GANAB, PSMD7, KPNB1, PSMA6, CEP290, CPSF4, RANBP2, MRPL4, ATP5MF, KDM6A, HNRNPUL1, PUS1, SLC25A10, RPS3A, PRMT5, ELAVL1, SNX9, KDM1A, FBXL5, SLC25A12, FADS2, RAP2C, H4C14, SSR4, USP11, RO60, YWHAE, MRPS22, G3BP1, RPS17, GAPDH, FANCD2, XPO1, PRDX4, CANX, PHKA2, RHOT2, QPCT, NME1-NME2, PMPCB, AHCY, PHB1, TUBB2B, RPS23, YME1L1, KPNA2, PRR14L, PSMA1, RPL10, NDUFB11, HSPD1, SDF4, PARP1, PHKB, HNRNPH3, KRT5, HNRNPD, TYSND1, ATP5F1B, PSMC5, DDOST, SMARCA4, RPL37A, RPS27L, DDX21, PHKA1, SSBP1, LSM12, PSMB1, TCF12, STOML2, RTRAF, ACLY, MYH9, PEX1, CCT2, PFAS, PRDX3, SLIRP, SKIC3, CAD, ADAR, VCP, SLC25A13, RARS2, PRKAR1B, CCT5, PSMC4, ZMYM1, ACTA2, RPS15A, DHX15, RPL4, PRDX1, PSMD8, HSP90AA1, KRT9, MRPS7, HAUS6, ATAD3A, USP7, CTPS1, RUVBL2, ROBO1, MAGED2, PPP1CB, YBX3, HSPA4L, RPL13, ETAA1, MATR3, UBB, RPLP2, PSMD5, POLR2C, HNF4A, FASN, TUBB4B, MCM3, KRT2, TUBB, TRIM37, FKBP8, KIFBP, TUBB1, PSMD12, PIGX, MT-CO2, COX4I1, RPS27, COX11, PRKAR2B, BICD1, PSMD11, KRT6A, TAF15, RPL22, CKB, MRPS23, PSMA7, RPSA, DLST, COQ8A, PSMA5, MRPL39, IGF2BP1, TARDBP, SLC25A3, IQSEC1, IMMT, PHKG2, KLHL15, ACTB, MRPS31, RIC8A, MFN2, FAF2, LGALS3BP, CLPX, HNRNPA2B1, RCN2, HNRNPH2, PSMB3, DYNC1LI1, GLUD1, NUDC, LARS1, SLC25A1, PSMC6, MLF2, RMP64, STRAP, DNA2, HNRNPF, SAMM50, IRAK1, BICD2, DHX9, FLII, LIMCH1, PRKACA, PCBP1, PSMD13, NT5DC2, TUBA1B, KLC1, PPP2R1A, RPS3, SAMD11, TUBA4B, UBR5, HACD3, YTHDC2, TRMT1, AUP1, RPS6, RBM14, TMEM160, TSLIG3A, PSMC3, AKAP8L, MGARP, PSMD6, CIAO2B, ATP5F1C, HSPA9, RPS8, BLTP3A, PFKP, CCT7, YAE1, OBI1, PSMD3, PLK1, MRPL37, DICER1, AHSA1, TUBB2A, SMARCC2, VARS1, ERCC6L, MACF1, GAPVD1, HNRNPK, PEG10, POLR2B, AAMP, HUWE1, KIAA1217, PDE4DIP, EIF3G, HSPH1, RPL12, QSOX2, RHBDD2, PTGES3, EEF1B2, PRPF8, RPS4X, URI1, DNAJB1, EEF1A1, TARS1, HNRNPAB, TRPC4, YBX1, ALDH1B1, ZNG1F, NIN, EPPK1, FDFT1, ASPM, LCK, CCDC180, DPM1, PLOD1, ERBIN, NUP155, PSMD4, FUS, DNAJA2, HNRNPH1, MRPS18B, FAR2, KRT72, TRABD, DDX6, DDX1, RPS2, C1QBP, POLRMT, PJA2, HSPA1B, SLC27A3, BAG4, FARSA, AP2B1, EEF2, RPL15, MRPS21, GFPT1, MTCL2, BCKDK, DDX5, SEC16A, PPP6C, CCAR2, RPL35, AKAP9, ZC3HAV1, RPS25, FTSJ3, ATP2A2, MRPL44, GFM1, NUP133, GPN1, PSMD2, TUBA1C, ATXN2, TXN, UBA1, POLR1C, DAP3, TCP1, LRPPRC, RPS18, RPL14, SENP3, ACP1, SNAPIN, UNC80, PRKDC, RNMT, DCD, NPEPPS, RCC2, IFT56, KRT19, HSPA5, UBE3A, WDR62, SLC25A5, RAN, BBS7, SCO2, RPL17, UQCRC2, TIMM50, NPM1, SEC24C, PPP2R2A, SLC14A2, PCDHGA12, PSMD14, IARS1, ATP6V1A, CPSF2, HADHA, KRT1, MRPS14, RTCB, RPL7, GALK1, ATP1A1, HSDL2, RPS16, SF3B3, MDN1, PTCD3, FBXO9, RPLP0, ALDH18A1, NUCLEOLIN, HNRNPDL, PSMC1, ATP5F1A, RNH1, HSPA1L, SFXN4, ECPAS, HSPA4
